Source: Rummagene, which extracts columns of genes from supplementary tables. Genes are given as human symbols even where the study used another organism, and not in the table's order.

Genes (35): ANKRD6, APP, ASPG, ATG5, BHLHE40, BIRC6, C1QTNF5, DEPDC7, DSG1, EXOC1, GPD2, IKZF1, ISL1, LGSN, LRRTM1, MEF2B, MFRP, MMP17, PCDH15, PPP2R5E, PRAMEF11, PRB1, PSMD6, PXMP2, SCGN, SCN3B, SET, SFSWAP, STRN3, TCP11L1, THAP2, TMEM185B, TMEM53, USP2, ZBTB44
Column: v1.xml-Table_1-Human_Gene_Symbol

Paper: PMC6721962
